Paper: PMC12002318
Source: Rummagene, which extracts columns of genes from supplementary tables. Genes are given as human symbols even where the study used another organism, and not in the table's order.

Column: pnas.2423776122.sd01.xlsx-Alt_3_SS-differenital_BP_use-Unnamed_1
Genes (116): SAFB2, BIRC6, SDCCAG8, PRUNE1, ADAMTSL4, ESPL1, TNPO3, CDC27, TIAL1, APTX, MAP3K7, UROD, MFN1, KIF14, ZNF41, ERGIC3, CCDC150, LARP4, NDUFB9, HLTF, SEPSECS, SKIC8, CENPT, PRELID3A, NUP214, CAP1, WSB1, FOXRED1, MED13, UBR4, DNAJC3, DDX5, FASTKD1, FIRRM, FANCD2, NET1, STIM1, PIEZO1, RABGAP1, SLTM, IMMT, DHX35, SHKBP1, ZBTB17, ADGRV1, UPF3A, KPNA1, PHGDH, ARFGAP2, SLC4A1AP, DNTTIP2, TPP2, MED24, BDP1, GK5, RDX, MORF4L2, CLK4, CLINT1, ZNF410, VEGFB, MAN2A1, CSE1L, HYCC2, VPS51, DRG2, THOC1, ZSWIM8, NABP1, C1D, TPR, HIBADH, CCDC18, NKTR, ZFYVE27, SHROOM1, VARS2, DHX29, ATAD2B, BRCA1, TRIP12, DLST, NUP205, TMC6, COL23A1, IPO7, IQGAP3, METTL26, TM9SF4, SRSF4, PSME2, SERBP1, CBY1, GALK2, NFYA, TMEM63A, PMS1, ELP2, TTI1, PRPF38A, METTL5, EML3, SYVN1, SETD4, EPN1, TEX30, ALPK1, HEATR1, NSD2, CDK8, COMT, UPF3B, HERC2, PPOX, UXS1, DMXL1

Column: pnas.2423776122.sd01.xlsx-Alt_3_SS-same_BP_use-geneSymbol
Genes (14): RWDD4, MELK, PLXNA3, INPPL1, TAF1C, NCOA1, USP19, TRPC4AP, CHKB, DZIP3, SRSF11, CARD8, UROD, EHMT1

Column: pnas.2423776122.sd02.xlsx-A3SS-GeneID
Genes (397): ARL16, GALK2, NSMCE2, THOC1, METTL26, SCYL1, MYB, DDX5, CARD8, HINT2, VEGFB, EPN1, BAG6, ENOSF1, CNOT3, CDC27, PRAME, CSE1L, FANCD2, SYVN1, TBC1D17, STAU2, SECISBP2, CCNL2, NF1, TTI1, USP19, VARS2, DLST, CEP43, DZIP3, ZBTB11, CIZ1, SNAPC4, SEPTIN5, SH2D2A, NDST2, ZNF124, APPL2, ALPK1, ZNF561, CCDC18, NFYA, MIPOL1, TDRD3, CAAP1, OAT, CREB1, SLTM, PLXND1, MSL1, RABGGTA, TRMT2A, FUBP1, HERC2, WRN, KLHDC4, FAXDC2, SLC6A8, MAP3K7, DHX35, ZNF41, INTU, RPS18, DOCK6, SUPT7L, MED13, MAN2A1, DDHD2, ZNF445, L3MBTL1, MUTYH, PRUNE1, SLC4A1AP, RTF1, VPS33B, MINDY4, OGFOD2, WIPF1, NDUFB5, KPNA1, REPIN1, TCEA2, NRDC, PCGF3, UQCRB, AMDHD2, AASDH, SRSF11, WBP1, PABPC1L, CENPT, STK11, IFT122, ZNHIT1, TNPO3, MYRF, TTK, COMMD3, RPL32, RNF2, DHX29, IKBKB, CLCC1, COL23A1, RABGAP1, COMT, DLG1, MLLT10, MNMIP1, FAU, TPP2, PRELID3A, TIMM50, GCC2, LIMD1, TMEM63A, NSD2, DUSP22, COASY, NET1, CAP1, ZSWIM8, PHGDH, MAPK12, RPS9, SLC7A6OS, CDK12, MTCL1, TRAPPC6B, PPP6R3, CAMTA2, RIOK1, TRNT1, ADGRV1, SERBP1, DYRK1A, ESPL1, PPOX, QKI, PLAGL1, RWDD4, CDK8, SLC25A10, ELP2, ANXA1, LENG8, ERCC3, DIP2A, RPL35, SDCCAG8, PLXNA3, USP15, GPR108, MFN1, MINK1, MED6, NRSN2, RBM18, PMS1, INPPL1, UXS1, SLC25A39, GUK1, KIF14, DNTTIP2, ACTR5, PFAS, RUSC1, UNC45A, ACADVL, ATF1, IQGAP3, USP39, SLC3A2, RBM6, CUL4A, GLB1L2, NKTR, UPF3A, LBHD1, PPM1M, NUP214, RNF181, SEPSECS, JMJD8, NOL8, DNAJC3, FAM219B, RHOT2, ZNF410, CLASRP, TM9SF4, CDC7, NUP205, PIEZO1, DVL2, LARP4, WSB1, COMTD1, IPO7, DGKD, LIG3, HSPBP1, PRPF38A, CHTF18, CELF5, INO80C, WASHC4, EHMT1, PIK3CD, RGL2, TMEM218, CORO7-PAM16, MTFR1, EPB41, ZNF672, MICALL2, ATXN2L, HTT, NPLOC4, UBR4, GABPA, MPHOSPH9, ZBTB48, BRCA1, TUT4, ABCC5, HIBADH, PRR13, OGG1, CCDC66, EIF4B, DHRS2, UNC50, SLC4A2, DGCR2, C1D, NUP98, GK5, SKIC2, SLC25A1, CLK4, RIPOR3, ARFGAP2, CLINT1, CHTF8, PFDN5, MORF4L2, AK2, TLCD5, CASD1, TFG, VPS51, SKIC8, AP5Z1, DPAGT1, RPS6KA3, DDX42, EML3, NEMF, UPF3B, ZFYVE26, STIM1, IMMT, NEURL4, NDUFB9, EI24, CFH, ZC3H11A, DRG2, NCOA1, PGAM5, CREM, PPP2R5A, CNTRL, ZNF621, HEATR1, TRIP12, SHKBP1, STAT5A, GHDC, SRSF4, TPR, DTYMK, APTX, BDP1, FASTK, NSMCE4A, ANKHD1, BANP, ANKRD13A, IL17RC, MTFR1L, FOXRED1, PSME2, MAPK14, METTL5, TRIM37, SAFB2, MPC1, TMEM267, TAF1C, ADAMTS3, TARDBP, OFD1, ELP6, ZFYVE19, LPIN1, KEL, DMXL1, NMU, CBY1, KANSL3, CEP135, SZT2, RUFY2, TEX30, HSF4, PCBP2, ZBTB17, RNF111, MYL4, ZFYVE27, HMBOX1, MYCBP, CHKB, RECQL5, OXA1L, UROD, GMPPA, TNIP1, TRMT13, P2RX6, CDC16, LINS1, ATAD2B, TOR1AIP2, CBARP, SHROOM1, ERGIC3, TIAL1, ATP13A2, WDR45, ZDHHC16, HLTF, TMEM141, HYCC2, LIN9, ECT2, MGA, TRPC4AP, SUN1, RDX, TMC6, TMEM214, CARS2, UNC119, FASTKD1, NABP1, CIT, VPS13A, FIRRM, UBL5, CDKAL1, FCSK, PRPF38B, SLC37A3, CREBZF, CCDC74A, AP1G2, PABPC4, ATP8B2, SEPTIN6, RBM39, CNIH4, ADAMTSL4, TMEM191C, NECAB3, KIAA0319L, ATG2A, IDUA, SETD4, DDX39B, MELK, TIA1, CHERP, CCDC150, WRAP73, SF3B1, BCAM, MED24, ARMC1, BIRC6, ASH2L, EPN2, FKBP15

Column: pnas.2423776122.sd02.xlsx-A3SS-geneSymbol
Genes (397): ESPL1, ENOSF1, CARD8, TIMM50, CBARP, HERC2, UNC50, RUSC1, UXS1, KLHDC4, DIP2A, TRMT2A, NMU, CORO7-PAM16, PPP2R5A, CCNL2, ELP6, TRMT13, HMBOX1, MYRF, CNIH4, SNAPC4, ATG2A, CLINT1, DYRK1A, SLC7A6OS, CCDC74A, LINS1, USP39, FOXRED1, COASY, CREB1, NFYA, P2RX6, IFT122, PFAS, BCAM, SLC37A3, PABPC4, CBY1, EML3, DHX35, KPNA1, JMJD8, AMDHD2, RBM6, L3MBTL1, TFG, NUP98, ANXA1, DLST, PPOX, DZIP3, EIF4B, SEPTIN5, MPHOSPH9, LARP4, SUPT7L, ADAMTSL4, LIN9, NEMF, UBR4, UBL5, APTX, PLXNA3, TPP2, GHDC, HEATR1, PFDN5, RBM18, MNMIP1, OFD1, PRPF38A, DDHD2, RWDD4, PLXND1, MGA, CLK4, INO80C, REPIN1, RBM39, SAFB2, TUT4, CCDC150, SLC4A2, TCEA2, SHROOM1, SECISBP2, STAU2, NRSN2, TMEM191C, MIPOL1, DNTTIP2, CEP135, ZDHHC16, EI24, RUFY2, ATF1, DPAGT1, SUN1, TMC6, CDC7, TRIP12, RECQL5, PIEZO1, CREBZF, COMMD3, DMXL1, SEPSECS, CAP1, PHGDH, RTF1, NUP205, MSL1, RPS6KA3, PLAGL1, SLC25A10, BANP, ATP13A2, C1D, FAM219B, CFH, MUTYH, ZNF445, NSMCE4A, RNF111, RPL35, RDX, PCGF3, SCYL1, HIBADH, ZBTB11, ZNF410, RPS9, OGG1, ATXN2L, PABPC1L, TLCD5, ALPK1, VPS51, DTYMK, TMEM267, LIMD1, ZC3H11A, EHMT1, NECAB3, ZNF124, TEX30, EPB41, INTU, TIA1, OAT, ZSWIM8, NDST2, MED13, SERBP1, MELK, FASTK, TMEM63A, SEPTIN6, ACTR5, RPS18, ZBTB48, TNIP1, DHRS2, SF3B1, RGL2, AP5Z1, UNC45A, MFN1, INPPL1, CCDC66, MAN2A1, NSD2, TNPO3, RNF2, SLTM, CASD1, CDKAL1, GABPA, PRR13, UQCRB, HSF4, MTCL1, SRSF4, DDX39B, MED24, NABP1, MED6, GUK1, NDUFB5, MICALL2, AASDH, ZFYVE19, PCBP2, GALK2, CEP43, MINK1, CNTRL, ARL16, ZBTB17, IPO7, SLC6A8, ZNF561, IDUA, UPF3B, DVL2, EPN2, FCSK, CENPT, RPL32, FANCD2, PGAM5, DGCR2, TDRD3, ECT2, PRUNE1, HINT2, OGFOD2, SLC4A1AP, GLB1L2, CDK8, TPR, ZNHIT1, FAXDC2, TM9SF4, CIZ1, NRDC, KIF14, APPL2, BDP1, CLCC1, STK11, ACADVL, COMTD1, MLLT10, MTFR1, CREM, PRAME, IQGAP3, TAF1C, TRNT1, MAPK14, FKBP15, ARMC1, CARS2, TRPC4AP, WASHC4, VPS13A, TTK, METTL5, IL17RC, CSE1L, ATP8B2, DOCK6, NET1, MPC1, SDCCAG8, TARDBP, LENG8, ASH2L, DNAJC3, QKI, STAT5A, DHX29, GTF2I, CDC16, FAU, RABGAP1, GMPPA, SLC3A2, NUP214, METTL26, KEL, VPS33B, CCDC18, SKIC8, ZFYVE26, ELP2, CDC27, HLTF, CELF5, UPF3A, DDX5, WSB1, MYCBP, EPN1, PRELID3A, ARFGAP2, TTI1, MYB, CIT, RHOT2, HTT, TMEM141, PSME2, UROD, NEURL4, AK2, FASTKD1, ERCC3, USP19, ATAD2B, STIM1, ZNF41, PIK3CD, NPLOC4, MYL4, LPIN1, RNF181, CNOT3, VARS2, NSMCE2, PPM1M, DDX42, TMEM214, ERGIC3, DUSP22, OXA1L, MORF4L2, CUL4A, NCOA1, WBP1, PRPF38B, ANKHD1, TRIM37, TBC1D17, CHERP, CDK12, ADGRV1, GK5, DRG2, SRSF11, UNC119, USP15, RIOK1, COL23A1, KANSL3, DGKD, NF1, SLC25A1, TRAPPC6B, CHTF18, MAP3K7, CHKB, GPR108, TIAL1, WIPF1, BIRC6, FUBP1, SH2D2A, WRN, MTFR1L, CAAP1, LIG3, COMT, CLASRP, HSPBP1, SKIC2, THOC1, RABGGTA, ZNF621, IMMT, CHTF8, PMS1, ZNF672, ABCC5, TMEM218, ZFYVE27, BAG6, VEGFB, SLC25A39, AP1G2, KIAA0319L, TOR1AIP2, HYCC2, SZT2, NDUFB9, CAMTA2, SYVN1, SHKBP1, PPP6R3, ADAMTS3, DLG1, MAPK12, BRCA1, GCC2, RIPOR3, SETD4, ANKRD13A, NKTR, IKBKB, NOL8, WRAP73, MINDY4, FIRRM, WDR45

Column: pnas.2423776122.sd02.xlsx-SE-GeneID
Genes (612): CEP43, ZNF888, AFG1L, LRRFIP2, FANCD2, SEC14L6, IDUA, PIGX, ZNF449, CROCC, YTHDC2, MEGF8, SNAPC5, RDH13, FIP1L1, CEP192, RBM14-RBM4, ZNF74, VPS29, DGLUCY, SMIM7, RBM4, SLC26A6, ECT2, PIGP, KIFC3, CEP164, IFI27, H2AC6, TMEM74B, PRR5, ZNF17, FASTKD3, DGUOK, CEP131, CCNL2, BAG6, RHOT1, TRIT1, ATP5F1B, PHF14, ATM, TRMT11, DLST, NDUFAF6, FPGT, NETO2, CSNK1G1, PABPC4, IL17RC, FAM219B, ZNF92, BCAP29, SREBF1, TRMT13, KRIT1, PLD1, SRSF10, REPIN1, ALG14, TTBK2, SECISBP2L, KHK, AFDN, MAPK15, SIMC1, IKZF1, MTMR14, CLASP2, PPP3CC, CYRIB, ADAT2, UPF3B, TSPOAP1, BCLAF1, CLYBL, EYA3, MICALL2, MRPL9, RPL7L1, NEK1, IRF3, EIF4G3, HEMK1, CDK4, ELP6, MYL5, MRRF, METTL26, CATSPER2, UBE3A, FYRD1, ADAM15, RPL32, SH3GLB2, NR2C2, LIMD1, FIGNL1, DENND10, ARHGEF1, ZDHHC6, NMRAL1, TMEM14C, DNAAF2, SNRPD2, BCL9L, EXO1, FBXL13, ENTPD6, PAOX, RFESD, ZSCAN21, LBHD1, EXOG, LCLAT1, NQO2, RIPOR3, STON2, GMPPA, AFMID, PHF21A, ZNF512, TRMT1, PIGG, ANKRD11, CLEC2D, COQ9, WSB1, GUK1, ATAD3B, PRDM2, LYSMD1, WDR59, PARL, TMEM120A, MOSPD1, SAAL1, PPP1R3E, COL6A5, FBXO17, GGA3, TBL2, FAM13A, HNRNPH1, CIAO2A, FKTN, FBXO44, RIDA, CFH, EIF4H, FANCA, TMEM126B, DCLRE1B, RBM25, CNOT1, SRRM1, DLG1, TMEM14B, SLC24A1, COPE, HDAC10, DDX31, EIF3H, LAMP2, PCSK6, GPATCH1, ZNF267, HNRNPC, ARMC8, SERPINH1, GSN, EXOC7, RCC1, SETMAR, ARFIP2, EPB41, GNPTG, LARP1B, TMEM129, YDJC, NUP54, LRP8, ZFYVE19, MICOS10, NDUFB6, SPMIP3, PRDM15, SUPT20H, ARL16, TCTN3, ZNF707, TEAD2, CHURC1, CAMK2G, DCAF8, ZFYVE27, VRK1, LTAP1, ANKLE2, SS18L1, C4orf36, TMEM181, RSF1, CNDP2, FN1, OTUD6B, KMT5C, TCERG1, MFSD8, GALK2, CRYZL1, GPX8, PARPBP, OGT, PILRB, GLE1, SRSF11, NDRG2, AHI1, CDK5RAP2, TFR2, EDC3, RBFOX2, INTS6L, NKAPD1, SIN3B, XPO1, MTHFD2, PPP4C, MED28, TPD52L1, HPS4, MTRES1, BIN1, CCDC150, RPL27, ANAPC11, RPS2, CNTRL, EFHD2, ACOX3, RAD54B, METTL22, PSME3IP1, HTRA2, C1D, SUN1, ANKRD12, MRPL55, MAGEA8, RPS6KB1, RHPN1, NCAPG2, ALG11, ZNF134, ATP5F1E, DYNC1LI2, FASTKD1, LPIN3, SUOX, PACRGL, PPP2R5C, LTN1, SPIDR, RTF2, GALE, ATXN2L, NOTUM, SKA3, MED24, ST6GALNAC1, ILK, CCDC88A, RAD51AP1, SRSF6, PTGES3L, PFDN5, EIF5A, ABI1, PEX6, TUSC3, LNPK, RPAIN, TPM2, ZNF468, IQCK, CELF1, ZNF700, MYCBP2, ZNF254, EEF1D, DPP7, CUL2, MED15, PCGF3, MYB, HEXD, DNM1L, MTIF2, MDN1, BUB3, HERPUD1, SLC5A6, ATP13A3, SRSF1, PXN, ANKRD10, SEC22C, MAN2C1, UBA1, OPA1, TRIM38, EXOC1, TRPT1, MTCP1, STAU2, ARPC1B, MLLT10, NUCB2, HM13, VKORC1L1, APTX, PEX2, ACIN1, FLOT2, ZNF655, ZMIZ2, ZBTB21, NOL9, HEPH, SMC2, METTL3, RASA3, ATP5MK, MYNN, BBIP1, KMT2E, WBP1, MFN2, GCFC2, C6orf52, SLTM, PRMT2, BRD9, ZNF681, FASTK, MYCBP, EIF4G1, ATP5PF, APBB3, STXBP5, PRELID3A, BPNT1, UBE2D4, COASY, AP2A2, CDK16, LUC7L3, ST7L, KMT5A, GTF2H1, ZNF138, RAD51D, TARBP1, ATF2, CASP10, MED14, PECR, DALRD3, PTGES3L-AARSD1, RSU1, CDC45, GTF2A2, PHKB, DNM2, SLC2A11, MYSM1, YWHAZ, PRKAR2B, ABHD4, FOXP4, FIS1, MBD1, HP1BP3, LMBR1, NAGLU, TBC1D31, CHKA, ZNF638, RPS16, PARP6, NDUFB1, GOLGA2, TIA1, SSNA1, BEX4, CHEK2, FER, PTPMT1, DDT, NPRL3, STAT3, RPUSD3, MROH1, RGL2, BDP1, TMEM218, RABGGTB, NSD2, BCL7C, TENM1, USP33, FADS2, PICALM, PIEZO1, NUMB, TINF2, ULK3, DEAF1, ENDOV, ANKRD49, FBL, ACYP2, SORBS1, AKR1A1, PSMG1, SUGT1, SLC33A2, UAP1, PRRC2C, USP31, CSNK1E, LTBP4, ZNF195, PROS1, MARK2, ZBTB1, TAF2, KATNBL1, ARSK, RCE1, CTDSPL2, NOP56, UFD1, RNF8, MAN1A1, NPIPB4, H2BC11, TANK, PKIB, ZNF559-ZNF177, BLZF1, SUMF2, ZMYND8, BIVM, H2AZ2, MKI67, ABCC10, EIF2AK4, FANCM, USF2, UBN1, PRPF38B, RHOT2, TMEM94, CARD19, MEIOB, GSTK1, GCSH, ETHE1, EME1, SLC29A1, SENP3, ADCY3, RNF214, GOLGA8A, SMNDC1, RAD54L2, TNRC6A, TMC6, TFAM, ADRM1, DCAF16, RPS6KC1, PPP1R26, NAXD, INTS3, SNX16, C1GALT1, BABAM2, C1orf52, YIF1A, RBM39, PLAG1, UBAP2L, DOP1A, PCED1A, RREB1, CEP135, WAC, RABGAP1L, PUSL1, ICA1, SHLD2, VWDE, GLMN, CCDC18, RAP1B, ENOSF1, RYK, RWDD4, CAP1, IPO7, MCPH1, PARD3, CRYZ, PDE8A, PEX14, ALAS2, CLEC18B, LACTB, WDR62, BROX, CPED1, DCBLD1, CCNDBP1, ANKRD36C, DHX30, SLC25A37, EIF4A2, TEX261, CENPL, DHX34, CYP3A5, TFPI, TATDN1, FBXL12, R3HDM1, ZHX1, MAIP1, TMEM117, KPNA1, OGG1, ENTR1, RAD52, DDX5, EIF3M, PGM3, SZT2, RNASE1, UBQLN1, TMEM126A, MITD1, TMEM214, LYRM1, PPARA, WDFY2, MAPK12, ZNF44, SMPD4, MTMR3, PABPC1L, EPB41L5, KEL, ADCK1, MMS22L, TEX30, PTP4A2, CAMTA2, ATP6V0B, MIER1, RPS14, BCL2L12, AGAP3, SLC25A1, BCAT2, MSH5, GIGYF2, SLC66A3, CCDC126, SRRT, SLC46A1, MICAL2, DNTTIP2, SPTA1, DNMT3B, SUGP2, CDC16, TMX3, NFATC3, TIMM50, ZNF326, SRSF4, ROGDI, PABIR2, NARF, PTPRC, GPBP1, EEF2KMT, PHF20L1, HDAC7, XRRA1, THAP9, AKAP10, LETMD1, GNAS, FAM76B, SEPHS1, TCF4, FBXO38, PRPF3, TMEM141

Column: pnas.2423776122.sd02.xlsx-SE-geneSymbol
Genes (613): TMEM218, PSMG1, SUOX, ENDOV, MTRES1, TMEM141, ZNF254, MITD1, SETMAR, UBN1, FOXP4, SMC2, SMIM7, CROCC, THAP9, SPIDR, PEX6, DHX30, GPBP1, TMEM129, TMEM126A, IKZF1, CASP10, RTF2, PACRGL, SLC29A1, ATAD3B, ANAPC11, MED15, UBE2D4, BAG6, FYRD1, PEX2, ETHE1, SLC26A6, TTBK2, RNF8, RIDA, ATXN2L, EIF2AK4, LCLAT1, BCAP29, HNRNPH1, CDC16, DOP1A, OGG1, SRRM1, PFDN5, SLC5A6, PPP2R5C, UBA1, TMEM181, NAGLU, IRF3, FASTK, SPMIP3, C1GALT1, ACOX3, EPB41L5, PTP4A2, NUMB, YIF1A, FBL, RABGAP1L, LRP8, AHI1, PPP4C, EIF3M, EIF4G1, PTGES3L-AARSD1, PCSK6, CDK16, MED24, COQ9, VKORC1L1, PUSL1, MSH5, RAD52, FAM219B, IFI27, SENP3, RABGGTB, MAGEA8, GUK1, LETMD1, APTX, CDK4, ENOSF1, ZFYVE19, EEF1D, RBFOX2, PXN, TMEM214, MTIF2, IPO7, RIPOR3, PTGES3L, RPUSD3, LTN1, CUL2, WSB1, NOTUM, PIEZO1, EPB41, TENM1, FN1, CCNL2, ABHD4, TFAM, LAMP2, R3HDM1, PRPF38B, TMEM74B, CCNDBP1, RPS6KB1, ULK3, SUGT1, TRMT11, TMEM14B, MYCBP2, TRPT1, CEP43, RBM4, NEK1, ZMYND8, BLZF1, RASA3, CEP135, TMEM120A, RPL27, IL17RC, GGA3, MTCP1, SORBS1, LUC7L3, CLYBL, RBM14-RBM4, WBP1, KIFC3, TMC6, RFESD, PRELID3A, SCO2, SEC14L6, SMPD4, ABCC10, TINF2, COL6A5, GMPPA, FIGNL1, PABPC1L, TSPOAP1, CRYZ, NQO2, MARK2, MFSD8, NCAPG2, GCFC2, HEPH, DNTTIP2, CYP3A5, SIN3B, SERPINH1, ZNF468, BCAT2, DCBLD1, APBB3, STXBP5, SLC33A2, STAT3, PCED1A, MYL5, ZNF17, ZNF134, ATP13A3, ALAS2, C6orf52, MEIOB, SHLD2, PTPMT1, PABIR2, CENPL, H2AC6, ZBTB1, RAD51AP1, NR2C2, EIF4G3, ATP5MK, USP33, LACTB, EIF3H, DDX31, ANKLE2, UBQLN1, PLD1, BIVM, OTUD6B, IDUA, HM13, YDJC, FLOT2, C4orf36, PARD3, PRDM15, SUN1, H2BC11, SRSF4, GALK2, ZNF655, DPP7, ST7L, GLE1, ILK, PLAG1, RREB1, TBC1D31, WDR62, ZDHHC6, RPL7L1, DNMT3B, KPNA1, DNM1L, GOLGA8A, YWHAZ, EXO1, RSF1, NAXD, USP31, MRPL9, VWDE, TRMT1, ICA1, BCL9L, SEC22C, ZNF449, SAAL1, CCDC18, PRR5, SREBF1, ARPC1B, MAPK15, TPM2, METTL22, DGLUCY, HEMK1, SPTA1, TBL2, TCF4, CELF1, ADAT2, WDR59, HDAC7, RPS16, FANCM, MAN2C1, LNPK, BCLAF1, ANKRD36C, HEXD, VRK1, KMT5C, DLG1, ZNF326, MEGF8, ENTR1, ATP5F1B, SLC25A37, GNAS, PHF20L1, FASTKD3, SRSF11, SRSF6, ZSCAN21, TRIM38, MRPL55, SIMC1, RSU1, RPS2, EIF4H, KMT5A, USF2, CNTRL, GOLGA2, DHX34, BRD9, MICAL2, CCDC126, TATDN1, SLTM, BEX4, ZNG1F, NUP54, UFD1, ATM, TIA1, GNPTG, ZFYVE27, LYRM1, CSNK1E, PKIB, ADRM1, BABAM2, ALG11, FANCA, DGUOK, NARF, GTF2A2, ST6GALNAC1, SRSF1, COPE, SLC66A3, ZNF74, CDK5RAP2, ANKRD10, TPD52L1, TMEM117, LTAP1, ELP6, ZHX1, MICALL2, BPNT1, DALRD3, NMRAL1, LIMD1, ARHGEF1, NUCB2, ATP5PF, MYCBP, DCAF16, MDN1, NFATC3, WDFY2, CEP192, C1D, DENND10, ADCK1, CPED1, MAPK12, EXOC7, ZNF559-ZNF177, TMX3, CLASP2, GSTK1, MYSM1, ARMC8, PSME3IP1, GLMN, TEX30, TFR2, PIGX, CDC45, NETO2, RWDD4, ZNF700, MKI67, KATNBL1, ARFIP2, WAC, LYSMD1, RBM39, ZNF138, HNRNPC, GPX8, ATP6V0B, IQCK, RAD54L2, DDT, EFHD2, DCAF8, FASTKD1, FPGT, REPIN1, BUB3, SLC24A1, AKAP10, HNRNPU, FKTN, NDUFB6, CEP164, FAM76B, PRKAR2B, TRIT1, PGM3, GALE, HP1BP3, RAD54B, PABPC4, CHURC1, SMNDC1, BROX, NPIPB4, TNRC6A, ANKRD12, ARL16, SRRT, BCL2L12, SUMF2, DDX5, CAMK2G, ZNF267, STAU2, MAN1A1, RPS14, NOP56, AKR1A1, FBXL13, UBAP2L, GCSH, ACIN1, PARP6, PTPRC, BIN1, ARSK, TMEM94, RNASE1, PAOX, SZT2, ZNF512, OPA1, ECT2, CCDC150, MOSPD1, LARP1B, SRSF10, TAF2, ACYP2, EME1, RCC1, EXOC1, SUGP2, ALG14, BBIP1, MCPH1, PARPBP, EIF5A, CLEC2D, PEX14, PPP3CC, C1orf52, MTHFD2, ANKRD49, NDUFAF6, ENTPD6, ZNF195, AFMID, CNDP2, AP2A2, YTHDC2, STON2, FBXO44, PRMT2, MTMR14, GSN, TEAD2, PARL, SNRPD2, KMT2E, GIGYF2, TRMT13, SLC2A11, UPF3B, CHKA, MYNN, ZNF638, TCERG1, DEAF1, TMEM126B, PILRB, CTDSPL2, TARBP1, ADAM15, DLST, TFPI, VPS29, CATSPER2, PPARA, INTS3, KHK, RPS6KC1, RAP1B, MFN2, PCGF3, AFG1L, SKA3, GPATCH1, ZNF44, SEPHS1, SNX16, NSD2, ZNF681, H2AZ2, SLC46A1, HDAC10, FAM13A, ZNF707, RDH13, HPS4, MED28, LTBP4, MICOS10, TEX261, CARD19, RHOT1, LMBR1, PICALM, MYB, NOL9, NPRL3, EDC3, LPIN3, HTRA2, RGL2, PRDM2, KRIT1, FBXO17, DYNC1LI2, RHPN1, CNOT1, CSNK1G1, ZNF92, RAD51D, EIF4A2, ROGDI, TCTN3, MLLT10, BDP1, PIGP, OGT, PROS1, FIS1, FIP1L1, AFDN, CIAO2A, RNF214, RCE1, MROH1, CAMTA2, COASY, CLEC18B, PIGG, TANK, ATP5F1E, SECISBP2L, HERPUD1, RHOT2, MRRF, PDE8A, XRRA1, PRPF3, METTL26, CFH, RPAIN, KEL, ZNF888, PHF21A, RPL32, UBE3A, RBM25, PPP1R3E, MMS22L, FBXO38, SH3GLB2, CYRIB, FER, TIMM50, SSNA1, METTL3, LRRFIP2, PRRC2C, SLC25A1, UAP1, EXOG, ADCY3, ZMIZ2, TUSC3, DNM2, PPP1R26, AGAP3, MIER1, SNAPC5, CAP1, MBD1, MED14, FBXL12, XPO1, CHEK2, BCL7C, ATF2, MTMR3, DNAAF2, EEF2KMT, EYA3, PHKB, TMEM14C, DCLRE1B, NDRG2, RYK, PECR, ABI1, PHF14, CRYZL1, ZBTB21, SUPT20H, CCDC88A, GTF2H1, FADS2, NDUFB1, INTS6L, SS18L1, NKAPD1, CWC25, ANKRD11, FANCD2

Column: pnas.2423776122.sd02.xlsx-A5SS-GeneID
Genes (113): SUN1, FIGNL1, NLRP2, STXBP5, FASTKD4, MRRF, HUWE1, FASTK, AFG2B, MTHFSD, TMEM128, TAF2, ATP2A3, DGLUCY, PSMG1, NOP56, SH2B1, GSTK1, DPP7, ELP6, SEPTIN5, MATR3, ASPSCR1, AKNA, PRKAG1, NCBP3, KRT8, CC2D1A, VARS2, KAT2A, ADRM1, HNRNPC, RAD51AP1, TTC14, TMEM218, CHD3, CELF1, PPP1CC, L3MBTL2, DROSHA, OR51B5, NTRK1, RAD51D, RPL15, BCS1L, MTFR1L, RIPOR3, ABHD17A, MRFAP1L2, UBQLN1, USP45, RALGDS, FAM149B1, CCDC142, ZC3H11A, BCL9, TAFAZZIN, EIF3K, SLC5A6, PI4KA, FXYD5, PILRB, ATP5PF, FANCA, TARBP1, PHPT1, CCT4, GMPPA, LIG1, RPL27, ANAPC13, PFDN5, BDH2, SLU7, TMEM141, CDC45, SSBP4, TMEM214, UCKL1, YDJC, CCDC159, ZNF44, CCDC57, SKP1, ZNF280D, TMEM59, HPS1, CIZ1, GALE, DDX39B, OS9, DMKN, PHC3, NT5C, PAXBP1, TRPT1, NUDCD2, RPL21, TVP23C, PAXX, ELOVL1, DCUN1D4, RPS15A, CYB5R1, STRADA, PIAS3, STARD4, POMGNT1, UBL5, CLASRP, TMEM14B, RDH13, CBX3

Column: pnas.2423776122.sd02.xlsx-A5SS-geneSymbol
Genes (113): CCT4, BDH2, POMGNT1, NLRP2, RAD51AP1, RALGDS, MTFR1L, LIG1, FASTK, L3MBTL2, PAXX, TMEM59, KAT2A, CCDC142, NUDCD2, MATR3, TMEM214, NDUFB8, AKNA, PAXBP1, SLC5A6, RDH13, TVP23C, NT5C, NOP56, MRRF, SEPTIN5, SSBP4, CCDC57, STARD4, ABHD17A, ZC3H11A, TAF2, RIPOR3, YDJC, PIAS3, SUN1, ATP2A3, CLASRP, PHPT1, DMKN, PRKAG1, PPP1CC, CELF1, UBQLN1, PSMG1, FAM149B1, FXYD5, BCL9, PHC3, CHD3, CWC25, CDC45, GMPPA, RPL27, TTC14, PILRB, SH2B1, KRT8, TMEM128, STRADA, NBPF9, STXBP5, TARBP1, BCS1L, UCKL1, USP45, GALE, FANCA, CIZ1, CYB5R1, ELOVL1, TMEM218, ZNF44, UBL5, HUWE1, SKP1, ELP6, HPS1, DDX39B, FIGNL1, ATP5PF, TRPT1, VARS2, OS9, DCUN1D4, RPL15, RPS15A, RPL21, ADRM1, GSTK1, HNRNPC, DPP7, ASPSCR1, MTHFSD, TMEM14B, CC2D1A, DGLUCY, PI4KA, NTRK1, DROSHA, RAD51D, ANAPC13, FASTKD4, ZNF280D, EIF3K, CCDC159, AFG2B, NCBP3, CBX3, SLU7, TMEM141, PFDN5

Column: pnas.2423776122.sd02.xlsx-MXE-GeneID
Genes (144): RBM4, VEGFA, PCED1A, ATP5PF, CHURC1-FNTB, SEPTIN7, ARL15, FBXL13, RNF185, COX5B, DNM2, GNB1, CCDC14, GMPPA, AIG1, SUMF2, YIF1A, NDOR1, UBP1, THRB, METTL3, TOR1AIP2, MTFR1, SLC38A9, FYRD1, ACP1, MAPK9, COMMD3, UROD, ZNF326, SREBF2, E2F4, GIPC1, PHAF1, FOXRED1, MDC1, RNF25, BRCA1, DNAJC21, POMT1, RNF145, ATP5MG, MRPS15, EIF4G3, PI4KA, PDHX, NQO2, RAI1, HNRNPC, SETD1A, PRR5, ASIC4, RPL35, BAG6, ZYG11A, UIMC1, MDM4, SSBP4, MPHOSPH9, LIG1, CAMK2G, RPS13, KYAT3, SYDE2, RCC1, RUSF1, KIF9, RWDD4, RALGAPB, NMRAL1, RPL26, DMXL2, HECTD2, SLC18B1, DRAM2, CLSPN, RPL32, CDC16, TMEM14B, OR51B5, SH3BGRL, SPRYD7, PIGP, BRD9, MTHFSD, RABGGTB, ATF1, RPL10A, ACYP2, PRPF38B, SS18L1, POC1B, NUMB, EEF1D, PPOX, KLHL20, GOLT1B, MTIF2, MINK1, DAZAP1, GALK2, PKIB, MAPK12, EGFL7, DLST, ZNF138, RHAG, C1GALT1, COX7B, NUP210, RSPH4A, RPL23, ACSM1, PLOD1, DPH5, STXBP5, TAF2, PRELID3A, PDE8A, MAP3K7, MYSM1, HDAC8, TMEM214, APBB3, VWDE, AFMID, PILRB, PAN3, SCYL1, SPG7, VAPA, ZC3HAV1, NUP43, HMGA1, BCL2L12, NDUFAF2, HDDC2, ELP2, RALGDS, EIF2S3, RAMAC, CEPT1, ST7L, ENDOV

Column: pnas.2423776122.sd02.xlsx-MXE-geneSymbol
Genes (146): RSPH4A, NMRAL1, ACP1, RHAG, BRD9, SCYL1, GALK2, C1GALT1, PPOX, AFMID, HNRNPU, YIF1A, TOR1AIP2, EIF2S3, DLST, TMEM14B, MINK1, ATP5MG, STXBP5, ELP2, RPS13, ZNF138, LIG1, SLC18B1, PIGP, BRCA1, DNM2, ST7L, MAPK12, UIMC1, ARL15, ENDOV, SLC38A9, UBP1, UROD, NUP43, VAPA, METTL3, DRAM2, COX5B, DAZAP1, RPL23, SSBP4, FYRD1, RALGDS, MDC1, MRPS15, PKIB, TAF2, MTIF2, AIG1, EGFL7, SEPTIN7, FOXRED1, RNF145, SREBF2, EEF1D, HMGA1, NUMB, CEPT1, MAPK9, RPL26, MTFR1, PRR5, ACYP2, RABGGTB, MAP3K7, PCED1A, MDM4, SS18L1, NQO2, APBB3, RCC1, SPG7, PDHX, THRB, SYDE2, RUSF1, ZYG11A, BCL2L12, RPL10A, RPL32, RPL35, MYSM1, BAG6, RBM4, SPRYD7, ASIC4, HDDC2, ATF1, MEF2B, DMXL2, KLHL20, PLOD1, MTHFSD, HNRNPC, ZC3HAV1, RAI1, SETD1A, POMT1, NDUFAF2, RNF25, POC1B, CHURC1-FNTB, GNB1, PI4KA, ATP5PF, PDE8A, KIF9, RNF185, SH3BGRL, ACSM1, PAN3, ZNF33B, DPH5, ZNF326, FBXL13, GOLT1B, RWDD4, MPHOSPH9, GIPC1, VEGFA, HECTD2, E2F4, KYAT3, PILRB, VWDE, DNAJC21, NUP210, HDAC8, NDOR1, COMMD3, SUMF2, PRELID3A, CAMK2G, CCDC14, TMEM214, CLSPN, EIF4G3, RAMAC, PHAF1, COX7B, PRPF38B, GMPPA, RALGAPB, CDC16

Column: pnas.2423776122.sd02.xlsx-RI-GeneID
Genes (335): FYRD1, SPSB3, DCXR, ZNF37A, ERCC3, DMAC2, ADCK5, LMO2, DZIP3, CAPN2, CUL9, NCK1, C1orf35, PLXNA3, SETX, CCDC74A, RPRD1A, FBXL6, P2RX6, ADAMTSL4, GBGT1, RPL10A, PRKAG1, TMCO6, LIMD1, PAXX, CDK10, PTGR2, UBL5, SLC75A1, POLG, NIT1, TIMM10, AZU1, DPP7, SETD6, GIPC3, BLTP2, TTC14, GALT, ICAM3, POLE, TCF7, DUS1L, PPP1R35, CIAO1, RPS9, UBE2A, POLD1, ST8SIA6, RIOK1, POFUT2, INTS6L, PSME2, ZNF197, NEK9, ACAP3, HAGHL, RUSC1, SF3B1, CDCA3, CPT1B, RSL1D1, SERBP1, CDK5RAP3, OGT, CES3, EWSR1, ELOC, L3MBTL1, TMEM175, MYO1F, GSTK1, IRF7, VPS37A, IPO4, COASY, ZFYVE19, EME2, CPSF7, PMPCB, YDJC, SLC39A9, APBB3, LRRC51, HINT2, SUN1, SHKBP1, SPAG5, GRHPR, TCF4, NME3, NBEAL2, ARHGAP33, SUN2, HMBOX1, PPP2R3B, MAPK1, ARHGEF18, MAMDC4, FASTK, VPS51, RIPOR3, UCKL1, YY1AP1, CIZ1, ZNF692, ATG16L2, QTRT1, RPS3, SLC25A40, AP1G2, SUPT7L, CABIN1, HINT1, BAX, HSD17B8, IDUA, SETDB1, WNK4, KLHDC4, THOC1, ZBTB21, PFKL, TFR2, GGA3, ZCCHC8, ANK3, METTL26, INPPL1, EGFL7, ZWINT, U2AF1L4, TCIRG1, RNF213, NRBP2, RHOT2, MRPS7, COMTD1, HACL2, TRIM5, DDX11, CHKB, RPS4X, GOLGA2, SLC33A2, RECQL5, STAG3, USP11, RPS27, NAA40, NOP56, MKNK2, MED13L, NUP85, HAX1, HNRNPH1, CAD, ACTR1B, S100A13, GPR108, AGRN, HRAS, PPIA, CALCOCO1, EIF4G2, UQCRB, CRBN, PFDN5, JUP, POMT1, SFI1, TMEM214, CEBPZ, RBM25, PTPRS, E2F4, DDX39B, VPS39, POLR1H, LZTR1, CDC42SE1, FBF1, RPL34, ZSWIM8, AKR1A1, PAM16, NUMA1, ATP5F1C, TMEM91, EXOSC7, SMARCC2, REX1BD, PLEKHA4, DRC4, MIF4GD, AIF1, MXD3, CASC3, GTPBP3, RXRB, ALPK1, SSBP1, RFNG, SLC25A1, RGL2, CCNC, SUGP2, DNAJC19, MICALL2, TMEM218, GMPPA, SLC5A6, ATG9A, RUSF1, JMJD8, UQCRC1, ATP8B2, MRPL52, INTS11, CBY1, ABCF3, WDR18, MINK1, DDIT3, RBAK-RBAKDN, ABHD17A, DGKE, SREBF1, ELP5, L3MBTL2, CAPRIN2, THOC6, MITD1, MUTYH, RNF214, RPAIN, ARHGAP27, MYL6B, BCAM, WRAP73, KIFC2, TAFAZZIN, RBM39, ACADVL, CBFA2T3, NDUFS7, GPAT3, ZNF266, SKIC3, PET100, PIAS3, FAM133B, MFSD2B, STK31, RSRP1, JMJD7-PLA2G4B, PI4KA, QKI, DLG1, CASP2, EME1, KIF18B, GNPTG, CCNJ, ILK, CCDC14, SRRM1, RNF123, RENBP, NUDT22, SPAG4, AP5Z1, EIF4A2, DMTN, RIF1, SKIC2, TMEM41B, SSRP1, IPO7, PELP1, INSIG1, CFH, NOP53, VPS28, HDGF, RPS6KB2, L3HYPDH, UROD, TRABD, PRMT7, ARFRP1, PLEKHG4, RRP9, MARF1, HUWE1, CEP192, NDOR1, CNBP, DAPK1, PGGHG, RPS27L, DALRD3, RPL10, GAA, DHRS2, TAF1D, ASIC3, ATG2A, BICRA, LRRC41, RPS24, GAK, ZDHHC4, DDX5, OXA1L, CPSF6, LYPLA2, BAZ2A, SLC26A6, FTSJ1, SCYL1, RABGGTA, PPOX, NXF1, DOCK6, AKAP8L, GTF2H4, TRMT13, COQ4, ITPR1, ACAA1, RAB11FIP1, TRRAP, TMEM120A

Column: pnas.2423776122.sd02.xlsx-RI-geneSymbol
Genes (336): FASTK, HUWE1, WDR18, ADAMTSL4, MAMDC4, SSBP1, RPS4X, ATP5F1C, JMJD7-PLA2G4B, IDUA, FYRD1, EIF4A2, NDOR1, RFNG, RPL10A, PSME2, ZWINT, TMEM41B, NCK1, JUP, RRP9, SREBF1, RHOT2, RIPOR3, NAA40, MRPS7, VPS28, RSL1D1, EIF4G2, VPS37A, INTS6L, GTPBP3, MED13L, SLC25A40, GIPC3, ST8SIA6, DLG1, SLC5A6, TMEM214, AGRN, L3MBTL1, CIAO1, METTL26, CFH, RBAK-RBAKDN, DDX39B, AIF1, CPSF7, CAPRIN2, ARFRP1, DGKE, GALT, GGA3, MYL6B, MITD1, BLTP2, CPSF6, PMS2, ACAP3, TMEM218, INSIG1, ARHGEF18, NDUFS7, ILK, RGL2, TRIM5, THOC1, ZFYVE19, KIFC2, POMT1, ERCC3, RECQL5, RPS24, RPS6KB2, CHKB, CAD, AP5Z1, POFUT2, VPS51, HMBOX1, ATP8B2, RNF214, HAX1, HNRNPH1, PI4KA, KIF18B, GTF2H4, RUSC1, GNPTG, SLC26A6, DOCK6, INTS11, MARF1, COASY, PLXNA3, CBY1, OXA1L, CIZ1, ABHD17A, ZNF266, RAB11FIP1, NOL12, RPAIN, SETX, QKI, ACADVL, SSRP1, UCKL1, IRF7, YY1AP1, GSTK1, MRPL52, PAM16, CABIN1, NUMA1, JMJD8, CCDC74A, CDK10, NIT1, RPS9, COQ4, ZNF197, RIOK1, HAGHL, CEP192, SUGP2, DDIT3, RBM39, CNBP, MINK1, ALPK1, NEK9, RENBP, C1orf35, HDGF, NOP56, RPL34, RIF1, PMPCB, PTPRS, PRKAG1, THOC6, SPSB3, CEBPZ, LMO2, SOD2, POLG, STAG3, VPS39, APBB3, FTSJ1, RUSF1, NUDT22, L3HYPDH, ATG9A, ZBTB21, PTGR2, RSRP1, RNF123, SFI1, GRHPR, DRC4, REX1BD, E2F4, U2AF1L4, LRRC41, CCDC14, MXD3, AZU1, CUL9, SKIC2, NBEAL2, ICAM3, ELOC, SRRM1, RPS3, ACAA1, ZCCHC8, DDX11, GBGT1, WNK4, RPL10, COMTD1, TMEM120A, EXOSC7, UBL5, SF3B1, L3MBTL2, TRABD, SPAG4, DUS1L, SHKBP1, MAPK1, USP11, TMEM175, SUN2, SUPT7L, EGFL7, AKR1A1, LIMD1, HRAS, TIMM10, DMAC2, CCNC, RBM25, PPP2R3B, HINT2, DAPK1, QTRT1, SERBP1, CDCA3, GOLGA2, DDX5, PLEKHA4, INPPL1, NXF1, LRTOMT, SKIC3, PFDN5, TCF4, UBE2A, CBFA2T3, PRMT7, FBF1, ACTR1B, CASP2, HINT1, DMTN, TMCO6, CAPN2, CDK5RAP3, BCAM, SPAG5, MYO1F, MFSD2B, ELP5, PPIA, IPO4, NME3, PFKL, CRBN, EME2, GAK, PAXX, BAZ2A, PIAS3, DNAJC19, SCYL1, DHRS2, SUN1, CES3, CPT1B, MUTYH, SETD6, RXRB, RPS27, ZDHHC4, STK31, MICALL2, MIF4GD, ARHGAP33, PGGHG, DZIP3, YDJC, NOP53, POLE, FAM133B, TRRAP, RPS27L, UQCRC1, S100A13, ATG2A, ZNF37A, PLEKHG4, ITPR1, AKAP8L, TRMT13, GAA, TAF1D, CDC42SE1, ATG16L2, POLD1, SETDB1, NRBP2, EWSR1, GMPPA, HACL2, ZSWIM8, DPP7, DALRD3, ADCK5, TFR2, ASIC3, ABCF3, ANK3, TCIRG1, SLC33A2, TCF7, GPR108, CCNJ, DCXR, HSD17B8, PPOX, KLHDC4, P2RX6, UROD, POLR1H, TTC14, LYPLA2, RNF213, CALCOCO1, UQCRB, PPP1R35, IPO7, LZTR1, SLC25A1, ARHGAP27, PELP1, TMEM91, BAX, RABGGTA, SLC39A9, ZNF692, MKNK2, OGT, EME1, PET100, SLC75A1, NUP85, FBXL6, RPRD1A, SMARCC2, AP1G2, CASC3, BICRA, WRAP73
